Paper: PMC6407205
Gene lists read by software from the paper's tables and supplementary files (Rummagene). Names were converted to human gene symbols, whatever the organism studied; row order is not kept.

Column: 12977_2019_468_MOESM6_ESM.xlsx-Sheet1-0kb_Intersecting_Ensembl_Genes
Caption: In total, we in silico genotyped 145 insertions (89 reference and 5**6**)  Additional file 6: Table S4. Sample information for canid genotyping. Sample and data access information for the resequencing dataset of 332 canines genotyped at the discovered CfERV-Fc1(a) reference and non-reference insertions. Accompanying data descriptions provided for each sample match that of Additional file 1: Table S1
Genes (24): AIG1, APLF, APOA1, CDH1, CDKL3, CNGB3, EIF3H, EML6, ENTPD6, EXT1, FANCL, MUCL3, MYO16, OPCML, PRKG1, RIN3, SESN3, SHISAL1, TMED7-TICAM2, UNC13C, USP32, WDFY4, ZFYVE27, ZNF383

Column: 12977_2019_468_MOESM6_ESM.xlsx-Sheet1-5kb_Intersecting_Ensembl_Genes
Genes (26): AIG1, APLF, APOA1, CARD8, CDH1, CDKL3, CNGB3, DEUP1, EIF3H, EML6, ENTPD6, EXT1, FANCL, MUCL3, MYO16, OPCML, PRKG1, RIN3, SESN3, SHISAL1, TMED7-TICAM2, UNC13C, USP32, WDFY4, ZFYVE27, ZNF383

Column: 12977_2019_468_MOESM6_ESM.xlsx-Sheet1-10kb_Intersecting_EnsemblGenes
Genes (33): AIG1, APLF, APOA1, CARD8, CDH1, CDKL3, CFAP43, CNGB3, DEUP1, EIF3H, EMC7, EML6, ENTPD6, ERICH2, EXT1, FANCL, KIF2B, MUCL3, MYO16, OPCML, PPEF2, PRKG1, PSAP, RALGAPA2, RIN3, SESN3, SHISAL1, TMED7-TICAM2, UNC13C, USP32, WDFY4, ZFYVE27, ZNF383

Column: 12977_2019_468_MOESM6_ESM.xlsx-Sheet1-25kb_Intersecting_Ensembl_Genes
Genes (38): AIG1, APLF, APOA1, ARSF, CDH1, CDKL3, CNGB3, DCP1B, EED, EIF3H, EML6, ERICH2, EXT1, FANCL, HSP90B1, KIF2B, MCC, MUCL3, MYO16, OPCML, PCDHAC2, PPEF2, PRKG1, PSAP, RALGAPA2, RIMS3, RNF112, SERHL2, SESN3, SHISAL1, SLC35F2, TMED7-TICAM2, UNC13C, USP32, WDFY4, ZFYVE27, ZNF383, ZNF667
